Source: Rummagene, which extracts columns of genes from supplementary tables. Genes are given as human symbols even where the study used another organism, and not in the table's order.

Genes (10): CAPS CYBB FAS JAK1 KRAS NLRC4 NOD2 STAT3 STING1 TNFRSF1A
Column: v1.xml-Table_1-Gene

Paper: PMC11321052
